Paper: PMC7546278
Source: Rummagene, which extracts columns of genes from supplementary tables. Genes are given as human symbols even where the study used another organism, and not in the table's order.

Column: fncel-14-577315.nxml--Human_ortholog
Caption: the remaining 40 P-insertion mutants were diverse, but could be categorized into four classes (**Table 1**)  List of genes identified in the MARCM screen of P-insertion linesACEATP5G2CALM1CCT4CCT5TFAP4CYC1DCTN2DCTN3XIAPCLK2EIF3HEIF5BHSPA9HSP90AB1UAP1MORF4L1PPP2CANAB2NMT1PCF11SH3RF3PSMD11RPS12RPS2PSMC2SEC61βSSR2RBPJSYT1NUS1TNPO3KIAA1109VARSPITPNBTRIM71
Genes (36): MORF4L1, EIF5B, DCTN2, PPP2CA, PITPNB, BLTP1, NUS1, SH3RF3, PSMD11, PSMC2, HSPA9, TRIM71, NMT1, CLK2, SYT1, TFAP4, PCF11, VARS1, SEC61A1, DCTN3, RPS2, NAB2, UAP1, TNPO3, CYC1, ATP5MC2, CALM1, CCT4, SSR2, EIF3H, XIAP, HSP90AB1, RBPJ, CCT5, ACE, RPS12
